Paper: PMC8480984 (part 5 of 7)
Gene lists read by software from the paper's tables and supplementary files (Rummagene). Names were converted to human gene symbols, whatever the organism studied; row order is not kept.

Column: elife-68457-fig6-data1.xlsx-SGC_subtypes_injury_markers-Cluster_6
Genes (179): AHCY, AMPD2, ANKRD6, AP3B2, ARHGAP20, ARHGEF19, ARHGEF28, ATAD2B, ATXN7L2, AURKB, B3GAT1, BANK1, BBOX1, BCL6B, BEAN1, BIN2, BSPRY, C1QL1, C2CD5, CACNA1H, CAPN12, CCDC69, CD177, CD40, CDKL5, CENPN, CEP85L, CERCAM, CHEK2, CHP2, CHST8, CKM, CLDN11, CMKLR1, CNBD2, CNMD, COL9A2, COX7A2, CPE, CRTAC1, CTNS, DLEU7, DNASE1L3, DNPH1, DUSP8, E2F8, EDNRB, EVPL, F2R, FAM185A, FBXL16, FBXL7, FGR, FLVCR2, FOXP2, GAL, GAP43, GAPT, GARIN4, GDF15, GFAP, GPR84, GRIK1, GRIN2D, GSN, H4C14, HCN1, HOMER2, HOXD9, HSD17B14, ICAM5, IL12RB1, INA, ITGA10, ITIH5, KCNA2, KCND1, KCNH1, KCNH2, KIF21B, KIFC2, KISS1R, KLC3, KLHL11, LAG3, LGI3, LPXN, LRRC23, LRRC52, LRRC56, LY6H, LYPD6, MAP2K6, MB21D2, MPZL3, MRM1, MYCL, MYT1L, NDP, NDUFA2, NDUFA7, NNAT, NPPC, NREP, NUDT15, NYAP1, ODAD4, OVGP1, PAQR9, PCDHB11, PCDHB12, PCDHB3, PCDHB7, PCED1A, PCSK6, PELI3, PIGW, PIPOX, PLCB1, PLCXD2, PNMA2, POLE2, PPP1R13L, PPP1R1B, PSD2, PTHLH, PTPN7, RASL10B, RCOR2, RFFL, RFLNA, RIMS2, RNF180, RPGR, RUNDC3A, RWDD2B, SACK1F, SERPINB8, SIGLEC1, SIRT5, SKA1, SLC26A6, SLC33A2, SLC35F4, SLC4A11, SLC8A1, SMIM5, SNCB, SNTB1, SNTG2, SNX22, SOX3, SPRR1A, SUSD4, SYNC, SYNE4, TDRP, TEX26, TK1, TMEM220, TPBG, TSKU, TSPAN2, TUBA8, TWIST2, TYRO3, UBE2C, UBXN11, UQCR11, UTP14C, VASH1, VSTM2B, WDFY2, WDR38, WNT9A, XYLT1, YPEL4, ZMYND12, ZNF445

Column: elife-68457-fig6-data1.xlsx-SGC_subtypes_injury_markers-Cluster_7
Genes (2180): A4GALT, AAK1, AARS1, AARS2, AATF, ABCA1, ABCB9, ABCC1, ABCE1, ABHD12, ABHD5, ABL2, ABR, ABTB2, ACAP2, ACBD3, ACOD1, ACOT7, ACOT9, ACP3, ACP5, ACSL1, ACSL5, ACTG1, ACTN3, ACTN4, ACTR1A, ACTR1B, ACYP1, ADA, ADAM9, ADAMTS14, ADAMTS4, ADAMTSL1, ADAMTSL2, ADAMTSL5, ADARB1, ADCY1, ADH7, ADO, ADPGK, ADRM1, ADSL, ADSS1, ADSS2, AEBP1, AEN, AFAP1L1, AFF1, AFF3, AFG2A, AFG3L2, AGBL2, AGPAT2, AGPAT4, AGTPBP1, AHNAK2, AIFM2, AIMP2, AK1, AK2, AK5, AK6, AKAP6, AKT1S1, ALG10B, ALG11, ALG12, ALG13, ALG3, ALG8, ALG9, ALKAL2, ALKBH1, ALKBH3, ALKBH6, AMOTL1, ANAPC4, ANAPC7, ANGPTL2, ANGPTL4, ANK1, ANKRD13A, ANKRD13B, ANKRD13C, ANKRD28, ANKRD33B, ANKRD49, ANKRD55, ANO6, ANPEP, ANXA1, ANXA2, ANXA3, ANXA4, ANXA5, ANXA7, ANXA9, AOAH, AP1M1, AP1S1, AP1S2, AP2A2, AP2M1, AP3B2, AP3D1, AP3S2, AP5Z1, APAF1, APBA2, APEX1, APEX2, APOH, APOOL, APRT, AQP1, AR, ARF4, ARFGEF2, ARG2, ARHGAP10, ARHGAP19, ARHGAP22, ARHGAP24, ARHGAP26, ARHGDIA, ARHGDIG, ARHGEF7, ARID5A, ARIH1, ARL1, ARL2, ARL4C, ARL6IP5, ARL6IP6, ARMC3, ARMC6, ARPC1A, ARPC2, ARPP21, ARRDC4, ARV1, ASAH1, ASB5, ASB6, ASCC2, ASCL2, ASGR1, ASNS, ASNSD1, ASPG, ASPHD2, ASPN, ATAD3A, ATF1, ATF3, ATF4, ATF6, ATG4C, ATG5, ATIC, ATOSB, ATP10B, ATP13A1, ATP1A1, ATP1A3, ATP2B1, ATP2B4, ATP6AP2, ATP6V0A2, ATP6V0B, ATP6V0C, ATP6V0D1, ATP6V0D2, ATP6V1B2, ATP6V1D, ATP6V1E1, ATP6V1G1, ATP6V1H, ATP8B1, ATPSCKMT, ATRN, ATXN1, ATXN10, AUNIP, AURKA, AVPI1, B3GALNT2, B3GALT6, B3GAT3, B3GNT9, B4GALNT1, B4GALT5, BACE2, BAG3, BAIAP2, BANF1, BATF, BAX, BAZ1A, BCAP29, BCAR1, BCAT2, BCCIP, BCL2L1, BCL3, BCR, BDH1, BEAN1, BHLHE22, BHLHE41, BICD2, BID, BIN1, BIN3, BIRC5, BIVM, BLOC1S2, BOK, BOLA2, BOP1, BPNT1, BRI3, BRICD5, BRIX1, BRMS1, BTBD16, BTBD19, BTC, BTF3, BTG3, BUB1B, BUD13, BUD23, BYSL, BZW1, BZW2, C1GALT1, C1QBP, C1QL3, C1QTNF2, C1QTNF3, C2CD2L, C5AR1, CABLES2, CABP1, CACNA1D, CACNA2D2, CACNB3, CACNB4, CACNG1, CADM3, CALCRL, CALHM6, CALM1, CALR, CAMK2B, CAP1, CAPG, CAPN12, CAPN2, CAPNS1, CAPRIN2, CAPZB, CARS1, CASQ1, CAST, CAV1, CAV2, CAVIN3, CBFB, CCDC134, CCDC142, CCDC167, CCDC40, CCDC43, CCDC51, CCDC86, CCL2, CCL25, CCL5, CCL8, CCN4, CCN5, CCNB2, CCNE1, CCNE2, CCNF, CCNJ, CCNYL1, CCR1, CCT2, CCT3, CCT4, CCT5, CCT6A, CCT7, CCT8, CD24, CD36, CD37, CD44, CD52, CD63, CD68, CD7, CD79A, CD82, CDC25A, CDC34, CDC45, CDC7, CDCA3, CDCA7, CDK17, CDK2, CDK5R1, CDK7, CDR2, CDSN, CDT1, CDV3, CEMIP2, CENPC, CENPK, CENPM, CENPN, CENPT, CEP76, CERK, CERS2, CFL2, CFLAR, CGREF1, CHAC1, CHAF1B, CHCHD1, CHCHD4, CHCHD5, CHD1, CHEK2, CHFR, CHID1, CHMP6, CHN1, CHPF2, CHRDL1, CHRNA1, CHST11, CHST14, CHST2, CIAO2B, CIAPIN1, CIPC, CKLF, CKS1B, CKS2, CLCF1, CLDN12, CLDN14, CLDN19, CLEC4D, CLEC4E, CLIC1, CLIP4, CLN5, CLN8, CLNS1A, CLSTN1, CLTA, CLTB, CLUH, CLVS1, CMBL, CMSS1, CMTM3, CMTM4, CMYA5, CNIH1, CNIH2, CNIH3, CNIH4, CNOT11, CNOT9, CNPY3, COA4, COA5, COBLL1, COG5, COL18A1, COL5A2, COL7A1, COL8A2, COLGALT1, COMMD4, COMTD1, COPRS, COPS5, COPS7B, COQ4, COQ8B, CORO1C, COX17, COX6A2, CPA2, CPEB1, CPLX1, CPSF4, CRABP2, CRAT, CRCP, CRELD1, CRELD2, CRLF1, CRYAB, CRYBG3, CSGALNACT2, CSNK1D, CSRP2, CSTB, CTPS1, CTSB, CTSD, CTTN, CTU2, CUL2, CUL4B, CUTC, CXADR, CXCL14, CXCL3, CYB561D1, CYB5R2, CYCS, CYP20A1, CYP27A1, CYRIB, CYSTM1, CYTIP, DAP, DBN1, DBNL, DCAF10, DCAF13, DCLK1, DCLK3, DCTD, DCTN2, DCTPP1, DCUN1D3, DDA1, DDAH1, DDX10, DDX21, DDX28, DDX31, DDX39A, DDX41, DDX49, DDX56, DEDD2, DEGS1, DENR, DERA, DES, DGAT2, DGKA, DGKH, DHPS, DHRS13, DHRS3, DHX34, DHX38, DIMT1, DISP1, DLAT, DLGAP5, DMC1, DMTN, DMXL2, DNAAF10, DNAAF5, DNAI3, DNAJA3, DNAJB2, DNAJC13, DNAJC21, DNAJC27, DNMBP, DNPH1, DNTTIP1, DOCK4, DOCK8, DOHH, DOK2, DOK4, DOK5, DOT1L, DPAGT1, DPEP2, DPF1, DPH2, DPH5, DPP3, DPP9, DPY19L1, DPY19L3, DPYSL3, DRG1, DRP2, DSCC1, DTNBP1, DTWD1, DTX2, DUS1L, DUS2, DUSP10, DUSP14, DUSP19, DUSP22, DUSP4, DUSP5, DUSP7, DYM, DYNC1LI1, DYNLT2, E2F1, E2F3, EAF1, EBF3, EBNA1BP2, ECE2, ECHDC3, ECM1, ECSCR, ECT2, EDEM2, EDN1, EEF1A1, EEF1AKMT1, EEF1B2, EEF1D, EEF1E1, EEF1G, EEF2, EEIG1, EFCC1, EFHD1, EFHD2, EGFL7, EHBP1L1, EHD4, EIF1AX, EIF2B1, EIF2B3, EIF2S1, EIF2S2, EIF3B, EIF3D, EIF3E, EIF3G, EIF3I, EIF4A1, EIF4E2, EIF4E3, EIF4EBP1, EIF5, EIF5A, EIF6, EIPR1, ELAC2, ELF4, ELOC, ELOVL1, ELOVL4, ELOVL7, ELP5, ELP6, EMC4, EMID1, EMILIN1, EMILIN2, EML1, EMP1, ENC1, ENDOD1, ENO3, ENPEP, ENTPD7, EOGT, EPB41, EPS8, EPSTI1, ERBB4, ERCC2, ERCC6L, ERG, ERI1, ERLIN2, ERO1A, ESD, ETF1, ETS1, EVI2A, EXOC1, EXOC3L4, EXOC5, EXOC6, EXOSC1, EXOSC3, EYA3, EZR, FAABTP, FABP5, FADS3, FAF1, FAM111A, FAM167B, FAM171A2, FAM20A, FAM20C, FAM43A, FAM53B, FANCA, FARSA, FARSB, FASTKD1, FASTKD2, FASTKD4, FBL, FBLIM1, FBXL13, FBXL2, FBXO27, FBXO28, FBXO6, FDX2, FDXACB1, FEM1A, FEN1, FGF5, FGF7, FGFBP3, FGFR2, FHL3, FICD, FIGNL1, FILIP1, FITM2, FKBP11, FKBP1A, FLAD1, FLNB, FLNC, FLVCR1, FLYWCH1, FMNL3, FN1, FOLR2, FOSL1, FOSL2, FOXM1, FOXQ1, FOXS1, FPGS, FPR2, FRMD8, FRZB, FSCN1, FSTL3, FTSJ3, FUBP1, FUCA2, FURIN, FXR1, FXYD6, FYB1, FYRD1, GAA, GABARAP, GABARAPL1, GADD45A, GADD45B, GAL, GALE, GALK2, GALM, GALNS, GALNT10, GALNT15, GAN, GAPDH, GAR1, GART, GAS2, GBA1, GBA2, GCAT, GCH1, GCLM, GDI2, GDNF, GDPGP1, GEMIN6, GFER, GFM1, GFPT2, GFRA1, GGA1, GGCT, GHDC, GHR, GINS1, GINS2, GIPC1, GJB1, GJC1, GLA, GLCE, GLDN, GLIS1, GMDS, GMFB, GMNN, GMPPB, GMPR2, GNAT2, GNB4, GNG2, GNL2, GNL3, GNPAT, GNPNAT1, GOLM1, GOLT1B, GOSR1, GOSR2, GPALPP1, GPATCH4, GPC1, GPHA2, GPN1, GPN2, GPR107, GPR137B, GPR150, GPR176, GPR183, GPR85, GPRC5A, GPRC5B, GRHL1, GRK6, GRPEL1, GRWD1, GSPT1, GSR, GSS, GSTCD, GSTP1, GTF2F1, GTF2F2, GTF2H1, GTF2H4, GTF3C3, GTPBP4, GTPBP8, GYS1, H1-5, H2AC11, HADHA, HARS1, HAT1, HAUS3, HBEGF, HCCS, HCN1, HDAC5, HDC, HEATR5A, HECW2, HELLS, HEXA, HGH1, HGS, HID1, HIGD1B, HILPDA, HINFP, HK2, HLF, HMCES, HMGA1, HMGA2, HMOX1, HOPX, HOXA4, HPS4, HPS6, HPSE, HRAS, HS1BP3, HSF2BP, HSP90AA1, HSP90AB1, HSP90B1, HSPA4, HSPA5, HSPA8, HSPA9, HSPB1, HSPB2, HSPBAP1, HSPBP1, HSPD1, HSPE1, HSPH1, HTRA3, HYAL1, HYAL2, HYOU1, HYPK, IARS1, IBA57, ICAM4, ICMT, IER5, IFITM10, IFRD1, IFRD2, IFT43, IFT88, IGF2BP2, IGFBP2, IGSF10, IKBKG, IL10RB, IL11, IL12RB1, IL15RA, IL17B, IL1B, IL1R2, IL1RAP, IL33, IL34, IL36G, IL36R, IL4R, IL6R, ILF2, IMP4, IMPDH1, IMPDH2, INF2, INHBA, INIP, INO80E, INPP5A, INPP5F, INTS11, INTS2, INTS3, INTS5, INTS7, IPO4, IPO5, IPO7, IQCK, IQSEC3, IRAK2, IRGQ, ITGA11, ITGA2B, ITGA5, ITGA7, ITPK1, IVNS1ABP, JADE3, JAGN1, JAML, JSRP1, KARS1, KAT2A, KATNBL1, KAZN, KCMF1, KCNAB1, KCNF1, KCNK1, KCTD13, KDM1B, KDM4D, KDM7A, KDR, KHNYN, KIF3C, KLC2, KLF5, KLHDC2, KLHDC4, KLHL2, KLHL27, KLK10, KLRK1, KMT2D, KMT5A, KNOP1, KNSTRN, KPNA1, KPNA2, KPNA3, KPNA4, KPNB1, KRI1, KTI12, L2HGDH, LACTB, LACTB2, LAMA5, LAMC3, LAMTOR3, LANCL2, LAP3, LAPTM5, LARGE1, LARS1, LAYN, LDHD, LDLRAP1, LENG1, LEPROTL1, LETM1, LGALS1, LGALS3, LGR6, LIF, LILRA6, LIMS2, LIPA, LMBRD2, LMNA, LNX2, LOX, LPCAT2, LPXN, LRG1, LRP12, LRP2BP, LRRC17, LRRC46, LRRC59, LRRC75A, LRRFIP1, LRRFIP2, LRRK2, LRTM2, LSM11, LSM12, LSM2, LSM7, LSM8, LTBP3, LTC4S, LTO1, LTV1, LXN, LY6G6D, LY6G6F, LY96, LYAR, LYL1, LYPLA2, LYRM1, LYRM7, LYSET, LYVE1, MAG, MAGOH, MAGOHB, MAK16, MAMLD1, MAN1C1, MANF, MAOA, MAP2K3, MAP3K6, MAP4K3, MAP6, MAP7D1, MAPK11, MAPK1IP1L, MAPK6, MAPK8IP1, MAPKAPK2, MAPKAPK3, MAST2, MASTL, MBNL3, MBOAT1, MCEMP1, MCFD2, MCM10, MCM3, MCM5, MCPH1, MCTS1, MCTS2, MCUB, MDH2, MDN1, ME2, MECR, MED19, MED22, MED8, MEMO1, MET, METTL1, METTL13, METTL18, METTL22, METTL4, MFAP5, MGAT4B, MICAL2, MICALL1, MIER2, MIGA2, MIMS1, MIMS2, MINPP1, MIPOL1, MIX23, MKRN1, MLEC, MLIP, MLKL, MLLT11, MLX, MMADHC, MMGT1, MMP2, MMP8, MMP9, MMS22L, MOGS, MORF4L2, MOSPD1, MPHOSPH10, MPZ, MRAS, MRE11, MRGPRE, MRI1, MRPL1, MRPL10, MRPL12, MRPL15, MRPL16, MRPL33, MRPL34, MRPL37, MRPL40, MRPL45, MRPL46, MRPL57, MRPS10, MRPS18B, MRPS2, MRPS22, MRRF, MRTO4, MSL3, MSLN, MSRA, MSRB3, MT3, MTA3, MTAP, MTFR1, MTG1, MTHFD1, MTHFD1L, MTHFD2, MTMR2, MTMR9, MTRF1, MTRR, MUC1, MUSTN1, MVP, MYC, MYCN, MYL1, MYL11, MYO1B, MYO1C, MYO1D, MYO1E, MYO1H, MYO5A, MYO9B, MYOF, NAA25, NACA, NADK2, NAE1, NANS, NARS1, NARS2, NASP, NAT9, NAV1, NAV2, NBEAL2, NBL1, NCBP1, NCEH1, NCF1, NCF2, NCKAP1L, NCLN, NCMAP, NCS1, NDUFAB1, NDUFAF4, NDUFAF6, NEDD1, NEDD4L, NEK2, NEK6, NEMP2, NES, NEURL2, NEXN, NFASC, NFATC2IP, NFATC4, NFIL3, NFKB2, NFKBIB, NFKBIE, NGF, NGFR, NHERF2, NHP2, NIBAN2, NIF3L1, NIFK, NIP7, NIPAL1, NKAIN1, NKIRAS2, NLE1, NLN, NMD3, NME1, NME2, NME4, NME6, NMT1, NOA1, NOB1, NOC2L, NOC3L, NOL12, NOL3, NOL6, NOL8, NOL9, NOLC1, NOMO1, NOP10, NOP14, NOP16, NOP56, NOP58, NOP9, NOX4, NPAS2, NPL, NPLOC4, NPM1, NPM3, NPRL3, NPTX1, NPTX2, NR1H3, NR1I4, NR2C1, NR2C2AP, NRAS, NRCAM, NSD2, NSG2, NSUN2, NSUN5, NT5DC1, NTM, NTMT1, NTN5, NUBP1, NUCLEOLIN, NUDCD1, NUDT1, NUDT21, NUDT22, NUDT9, NUFIP1, NUP107, NUP205, NUP35, NUP37, NUP43, NUP50, NUP54, NUP62, NUP85, NUP88, NUP93, NUPR1, NUTF2, NXPH3, OAF, OAS3, OCEL1, ODC1, OGN, OIP5, OLA1, OMA1, OMP, OPN3, ORAI2, ORMDL1, OSBPL3, OSBPL5, OSGIN1, OSR2, OSTF1, OTOP1, OTUD7B, OVGP1, P2RY2, PA2G4, PABPC4, PACC1, PACRGL, PACS2, PADI2, PAK3, PALM2AKAP2, PAM16, PANX1, PAPSS2, PAQR5, PARL, PARP11, PARP3, PARVB, PATJ, PBDC1, PCGF1, PCGF6, PCMT1, PCNA, PCNX1, PCOLCE2, PDCD11, PDE2A, PDE7A, PDE8A, PDE8B, PDGFA, PDIA3, PDIA5, PDIA6, PDLIM1, PDLIM2, PDLIM7, PDRG1, PDSS1, PEAK1, PEDS1, PEMT, PER2, PEX11G, PFDN4, PFKFB4, PFKP, PFN1, PGAM2, PGAM5, PGBD1, PGK1, PGLYRP1, PGM3, PGS1, PHB1, PHB2, PHKG1, PHLDA2, PHLDA3, PHLDB3, PI4K2B, PI4KB, PIEZO1, PIGA, PIGF, PIGL, PIGU, PIGW, PIK3R4, PIK3R5, PIM3, PINX1, PIR, PITHD1, PIWIL4, PKM, PKNOX1, PKP2, PLA2G6, PLA2G7, PLAG1, PLAGL1, PLAUR, PLBD2, PLCB1, PLEC, PLEKHA1, PLEKHA3, PLEKHA8, PLEKHH2, PLEKHN1, PLEKHO1, PLEKHO2, PLIN4, PLK2, PLK3, PLK4, PLLP, PLOD3, PLP2, PLPBP, PLPP1, PLXNA1, PMAIP1, PMM2, PMP2, PMPCB, PNO1, PNOC, PNPT1, PODNL1, PODXL, POLA1, POLD4, POLR1D, POLR1E, POLR2H, POLR2L, POLR3D, POLR3G, POLRMT, POMGNT1, POP4, POR, POU2F3, POU3F1, POU5F1, PPA1, PPAN, PPAT, PPFIBP2, PPHLN1, PPID, PPP1R14B, PPP1R16B, PPP1R2, PPP1R7, PPP2R1B, PPP2R3C, PPP5C, PPP6R1, PPRC1, PRDM12, PRDM9, PRDX1, PREB, PRELID3B, PREP, PRG4, PRKAR1B, PRKCA, PRKCB, PRKD2, PRKG2, PRKRIP1, PRMT1, PRMT2, PRMT3, PRMT5, PRMT7, PRMT9, PRPF3, PRPF31, PRPF6, PRR14L, PRR5L, PRR7, PRRC1, PRRG2, PRRG4, PRSS36, PSAP, PSD4, PSMA1, PSMA4, PSMA5, PSMB4, PSMB5, PSMC1, PSMC2, PSMC3, PSMC4, PSMC6, PSMD1, PSMD12, PSMD14, PSMD2, PSMD3, PSMD6, PSME3, PSMF1, PSMG2, PTCD3, PTER, PTGDR, PTGER3, PTGER4, PTGR1, PTGS2, PTPN23, PTPRM, PTPRU, PTRH1, PTTG1IP, PUS1, PUS7, PUS7L, PUSL1, PVR, PWP1, PWP2, PXDC1, PYCR1, PYGM, QSOX2, RAB22A, RAB3GAP2, RABGEF1, RABIF, RACK1, RAD18, RAD51, RAD51AP1, RAD51C, RAD54L2, RAD9A, RADIL, RAI1, RAI14, RALA, RALGAPB, RAMP3, RAN, RANBP1, RANGRF, RAPGEF3, RARRES1, RARS1, RASAL2, RASGEF1A, RASGRP4, RASIP1, RASL10A, RASSF1, RASSF3, RBFOX1, RBKS, RBM14, RBM15B, RBM24, RBM3, RBM34, RBM38, RBM42, RBMXL1, RBP4, RCAN1, RCAN2, RCL1, RCOR2, RCSD1, REEP5, RELN, RELT, RENBP, RET, REXO2, REXO4, RFC3, RFC4, RFC5, RFX1, RFX5, RGS16, RGS19, RHD, RHOD, RHOU, RIN1, RIOK3, RIOX2, RMI2, RMND1, RNASEH1, RNF123, RNF125, RNF126, RNF128, RNF139, RNF141, RNF149, RNF152, RNF181, RNF19B, RNF217, RNF7, RNFT2, RPA2, RPF2, RPL10, RPL10A, RPL11, RPL12, RPL13, RPL13A, RPL14, RPL15, RPL17, RPL18, RPL19, RPL21, RPL22, RPL22L1, RPL23, RPL23A, RPL24, RPL26, RPL27, RPL27A, RPL28, RPL29, RPL3, RPL30, RPL31, RPL32, RPL34, RPL35, RPL36, RPL36A, RPL36AL, RPL37, RPL37A, RPL38, RPL39, RPL4, RPL5, RPL6, RPL7, RPL7A, RPL7L1, RPL8, RPL9, RPLP0, RPLP1, RPLP2, RPP25, RPP38, RPP40, RPS10, RPS11, RPS12, RPS13, RPS14, RPS15, RPS15A, RPS16, RPS17, RPS18, RPS19, RPS19BP1, RPS2, RPS20, RPS21, RPS23, RPS24, RPS25, RPS26, RPS27A, RPS27L, RPS28, RPS3, RPS4X, RPS5, RPS6, RPS7, RPS8, RPS9, RPSA, RPUSD1, RPUSD4, RRAGC, RRAS2, RRP12, RRP15, RRP1B, RRP7A, RRP8, RRP9, RRS1, RSL1D1, RSPH1, RTCA, RTEL1, RTKN, RTN4, RTN4R, RTN4RL2, RUMY1, RUNX2, RUSC2, RUVBL2, RWDD2B, RWDD4, S100A10, S100A16, S100A6, S100A8, S100A9, S1PR2, SAA2, SAC3D1, SACK1F, SACS, SAP30L, SCARB2, SCFD1, SCFD2, SCLY, SCO1, SCO2, SCPEP1, SCRN1, SCRN3, SCUBE1, SCX, SCYL2, SDC1, SDF2L1, SEC11C, SEC23A, SEC23IP, SEC61A1, SECISBP2, SEH1L, SELENOI, SELP, SEMA5A, SEMA7A, SENP3, SENP5, SERAC1, SERBP1, SERGEF, SERINC5, SERP2, SERPINE1, SERPINH1, SERTAD4, SETD4, SF3A2, SF3B3, SFN, SFT2D3, SFXN3, SGF29, SGIP1, SGK1, SGO1, SGPL1, SGSM1, SGSM3, SH2B1, SH2B3, SH2D6, SH3BGRL3, SH3BP2, SH3YL1, SHB, SHC1, SHCBP1, SHH, SHKBP1, SHMT1, SHMT2, SHQ1, SHROOM3, SIGMAR1, SIRAL2, SIRT6, SIX4, SLAIN2, SLAMF8, SLC11A1, SLC11A2, SLC15A4, SLC16A11, SLC16A13, SLC16A3, SLC17A8, SLC19A2, SLC22A23, SLC25A24, SLC25A37, SLC25A43, SLC25A5, SLC25A51, SLC27A4, SLC2A3, SLC2A6, SLC30A7, SLC33A1, SLC35B4, SLC35D2, SLC35E4, SLC35F6, SLC36A1, SLC37A1, SLC38A12, SLC38A7, SLC39A11, SLC39A13, SLC39A6, SLC40A1, SLC41A2, SLC41A3, SLC4A7, SLC52A2, SLC52A3, SLC5A6, SLC61A1, SLC66A1, SLC66A2, SLC68A1, SLC6A15, SLC6A6, SLC6A8, SLC7A1, SLC7A5, SLC8B1, SLC9A9, SLCO2B1, SLCO4A1, SLFN5, SLIT2, SLIT3, SLPI, SLX9, SMAD3, SMAGP, SMARCAL1, SMC2, SMG9, SMIM3, SMN1, SMPD1, SMS, SMUG1, SMURF1, SMYD2, SMYD5, SNAP29, SNAPC2, SNCB, SNRNP35, SNRPA1, SNRPD1, SNUPN, SNX11, SNX7, SNX8, SOCS1, SOCS5, SPATA9, SPATS1, SPC24, SPC25, SPCS3, SPECC1, SPG11, SPHK1, SPHKAP, SPIDR, SPINT1, SPOCK1, SPON2, SPP1, SPRYD4, SPSB1, SPTLC2, SQSTM1, SRFBP1, SRM, SRSF2, SRSF3, SRXN1, SSC4D, SSR3, SSR4, SSRP1, ST6GALNAC4, ST8SIA5, STAM, STAM2, STAMBPL1, STARD5, STAT6, STEAP1, STEAP3, STK17B, STK39, STN1, STX11, STX12, STX3, STXBP6, STYX, SUGP2, SULT4A1, SUN2, SURF2, SURF4, SURF6, SUSD2, SUV39H1, SYNCRIP, SYNJ2, SYT13, SYT2, SYT4, SYT6, SYTL2, TACO1, TACSTD2, TAF12, TAF1A, TAF4B, TAF5L, TAGLN, TAGLN3, TALDO1, TAMM41, TANC2, TANGO6, TARS1, TARS2, TATDN1, TBC1D1, TBC1D15, TBC1D22A, TBC1D22B, TBC1D31, TBC1D5, TBC1D8, TBC1D9, TBCA, TBCC, TBCE, TBL3, TBX18, TCEANC2, TCF7, TCHH, TCP1, TDRKH, TEAD4, TEFM, TENT2, TES, TEX2, TEX264, TEX30, TFB1M, TFB2M, TFDP1, TFG, TFRC, TGDS, TGFBI, THAP4, THBD, THBS2, THNSL1, THOC5, THOP1, THUMPD3, THY1, THYN1, TIAL1, TIMCC, TIMD4, TIMELESS, TIMM10, TIMM13, TIMM17A, TIMM44, TIMM50, TIMP1, TIPE1, TJP2, TK1, TLCD2, TLCD3A, TLL1, TLNRD1, TLR9, TMA16, TMC7, TMED9, TMEM117, TMEM120A, TMEM120B, TMEM125, TMEM126A, TMEM150A, TMEM158, TMEM170A, TMEM179, TMEM183A, TMEM200C, TMEM202, TMEM214, TMEM252, TMEM40, TMEM43, TMEM59L, TMEM62, TMEM68, TMEM69, TMEM70, TMEM74, TMEM82, TMEM87B, TMOD1, TMSB10, TNFAIP2, TNFAIP8, TNFRSF12A, TNFRSF1B, TNNC1, TNNI1, TNNI2, TNNT1, TNNT2, TNNT3, TOMM20, TOMM40, TOMM70, TOP3A, TOR2A, TOR4A, TPCN2, TPD52, TPM1, TPM3, TPM4, TPST2, TPT1, TPX2, TRAF2, TRAIP, TRAM2, TRAPPC1, TRIB3, TRIM16, TRIM27, TRIM47, TRIM65, TRIOBP, TRMT1, TRMT10C, TRMT11, TRMT6, TRMT61A, TRNP1, TRPC3, TRPM6, TSEN2, TSFM, TSLIG1, TSLIG3A, TSPAN17, TSPAN32, TSPAN33, TSPAN4, TSR1, TSR2, TSSK4, TSSK6, TTC12, TTC13, TTC27, TTC39B, TTC39C, TTC7B, TTC9, TTI2, TTL, TTLL12, TTLL9, TUB, TUBA1B, TUBA1C, TUBA4A, TUBA8, TUBB, TUBB2A, TUBB2B, TUBB3, TUBB6, TUBD1, TWIST2, TXN, TXNDC17, TXNDC5, TXNDC9, TXNL1, TXNL4A, TXNRD1, TYMS, TYW3, UAP1L1, UBA6, UBASH3B, UBE2E1, UBE2F, UBE2G2, UBE2J1, UBE2M, UBE2N, UBE2S, UBE3D, UBIAD1, UBL4A, UBQLN4, UBTD1, UCHL1, UCHL3, UCK2, UCKL1, UCN2, UFM1, UFSP1, UFSP2, UHRF1, UMPS, UNC13B, UPK3BL1, UQCRC1, USO1, USP14, USP15, USP20, USP28, USP31, USP36, USP39, USP5, USP50, UST, UTP11, UTP14A, UTP18, UTP20, UTP23, UTP4, UTP6, UXS1, VAC14, VAMP5, VAMP8, VARS1, VASH2, VASN, VAT1, VAT1L, VCAN, VCP, VDAC2, VDAC3, VGF, VKORC1L1, VMA12, VMA22, VMP1, VPS25, VPS33B, VPS35, VPS37A, VPS39, VSTM5, WARS1, WAS, WDR1, WDR12, WDR18, WDR36, WDR4, WDR43, WDR46, WDR5, WDR59, WDR5B, WDR70, WDR74, WDR75, WDR77, WDR81, WFS1, WIPF3, WNT10A, WSB2, XIRP1, XPC, XRCC3, XRCC5, XTBD1, XXYLT1, YARS1, YDJC, YKT6, YPEL2, YRDC, YWHAG, YWHAH, ZAP70, ZBED4, ZBTB17, ZC3H8, ZCCHC4, ZDHHC18, ZDHHC21, ZFAND2A, ZFAND5, ZFP14, ZFP57, ZFP64, ZIC1, ZMYM3, ZMYND19, ZNHIT3, ZNRD2, ZNRF1, ZPR1, ZW10, ZWINT

Column: elife-68457-fig6-data1.xlsx-DEG_SGC_clusters-Feature_ID
Genes (297): ABCC9, ACP5, ACTR3, ACVRL1, ADAMTS1, ADAMTS9, ADRB2, AHR, ALDOC, ANO1, APOD, AQP1, ARHGAP15, ARHGAP18, ARID5A, ARTN, ASPA, ATP1B2, ATP6V0E2, ATP8B1, B3GNT8, B4GALNT1, B4GALT2, BHLHE22, BLNK, BRSK1, C4B, CACNA2D1, CACNB3, CADM1, CAMK1D, CAMP, CATSPERZ, CCL8, CCT4, CD53, CD69, CDKN2A, CDKN2B, CDKN3, CEBPB, CELF6, CGNL1, CH25H, CKB, CLEC6A, CMTM5, CNMD, CNTFR, COL14A1, CRACR2B, CRIP3, CRISPLD1, CRYBB1, CTSA, CTSC, CXCL12, CYBA, CYP1B1, DAB2, DAP, DAPP1, DCLK1, DENND2C, DERA, DISC1, DNAI4, DONSON, DPEP1, DUSP1, DYSF, EDNRB, EGFL8, EMP2, ENTPD2, EPB41, FABP5, FAM107B, FAM171B, FAM184A, FBLN1, FBLN5, FBXO32, FCGR2B, FDFT1, FDPS, FERMT3, FGL2, FGR, FHL2, FLI1, FMNL3, FOXD1, FUCA2, FXYD5, GAMT, GCNT1, GFAP, GIMAP4, GJB6, GLB1L, GMIP, GNG4, GPM6B, GPR155, GRAP, GRK2, GRWD1, GSN, GSTA4, HCK, HCLS1, HES5, HK2, HLX, HMGA1, HMGCS2, HOXB9, HOXD9, HPRT1, HTRA1, IER3, IER3IP1, IGFBP6, IGFBP7, IL2RG, IL33, IL4R, IRAK3, ITGB1, JAM3, KCNA1, KCNH2, KCNK13, KCNN4, KCTD12, KIF21A, KLF5, KLHL6, LAMC3, LDHB, LGALS3, LGALS9, LGMN, LPAR1, LPCAT2, LRG1, LRRFIP1, LRRTM2, LTB, LY6E, LYSMD2, MAL, MAN2B1, MAP1A, MAP1B, MAP4K1, MATN2, MBOAT2, MBP, ME1, MEOX2, METRN, MFHAS1, MIA, MLC1, MMD2, MMP2, MND1, MPZ, MRPL52, MSMO1, MSN, MTRF1L, MTUS2, MYL1, MYO1B, MYOC, NBL1, NCAPG2, NDNF, NDRG2, NFATC4, NFYA, NHERF1, NKAIN4, NPPC, NRP1, NT5DC2, NTN5, NTPCR, NTRK2, OAT, OSMR, OTULINL, P2RY14, P4HB, PAQR5, PAQR6, PARP3, PAX9, PCK2, PCYT2, PDE3A, PDGFRA, PDK1, PEAR1, PEBP1, PGAP6, PHGDH, PI16, PLAAT3, PLEKHB1, PLP1, PON3, POU2F2, PPP1CC, PPP1R14C, PRICKLE1, PRKAR2B, PRNP, PSPH, PTGER4, PTN, PTX3, RAB3B, RAC2, RAPGEF5, RASSF4, RASSF5, RCSD1, RELN, RGCC, RNASE4, RNASEL, RPS28, RRM2, S100A11, S100A8, S100B, SAA1, SCD, SCG3, SELPLG, SEMA3B, SERP1, SFRP4, SFRP5, SH3GL2, SHISA4, SIK1, SLC12A6, SLC17A8, SLC22A17, SLC25A37, SLC27A1, SLC38A11, SLC4A11, SMIM3, SNRPG, SOCS2, SOSTDC1, SOX10, SOX2, SP100, SPP1, SPSB1, ST6GALNAC2, SYT11, SYT9, TBC1D8, TBC1D9, TECR, TENM2, TIFAB, TMEM119, TMIGD1, TMOD2, TNFAIP6, TNFRSF11A, TNFRSF13B, TNNI1, TRABD2B, TSC22D4, TSPAN15, TSPAN3, TSPAN7, TSSK6, TTYH1, TUBB6, UBE2D3, UNC93B1, VAV3, VIPR2, WNT6, XBP1, YDJC

Column: elife-68457-fig6-data1.xlsx-DEG_SGC_clusters-Feature_ID_1
Genes (81): ABHD3, ANG, AP1M2, ARL4D, ATG9B, ATP5MG, BEST1, BICD1, BSND, CARMIL2, CATIP, CCDC106, CCR8, CCSER2, CDH19, CDS1, CKM, CNTN2, CWC15, DOK3, EAF2, ERBB3, FAM186A, FBXO44, FMNL3, FURIN, GAB3, GALNT16, GAMT, GCNT4, GIMAP6, GIMAP8, GKAP1, GRIA2, GSG1, H6PD, HNRNPA1, IGSF6, ISL2, KCNN2, LBR, LPL, LTF, LYPD2, MANSC4, MPO, MRPS24, MS4A4A, MXRA8, NACC2, PAOX, PDZRN3, PJVK, PLEKHF1, PMAIP1, PRKCB, PTPRH, REM1, RFTN1, RNF150, RTN4RL1, SEMA4B, SERPINI1, SH3BGRL2, SLC20A1, SLC2A13, SLC4A4, SLC6A8, SMIM14, SNED1, STARD3, THEMIS, THNSL1, TMEM140, TNFAIP3, TNFRSF12A, TSPAN10, UBA52, UBE2E3, WDR86, ZEB2

Column: elife-68457-fig6-data1.xlsx-DEG_SGC_clusters-Feature_ID_2
Genes (557): ABAT, ABHD14A, ABHD17B, ABRA, ACADM, ACMSD, ACTG2, ACTL6B, ACTN1, ADAM33, ADAMTS20, ADAMTS6, ADRA1A, AHCY, AHNAK2, AIF1, AKR1B10, ALDH2, AMBP, AMPD1, AMZ1, ANG, ANXA4, ANXA5, AP1M2, APLP2, AQP7, ARHGAP10, ARHGAP15, ARHGAP30, ARHGAP31, ARHGAP4, ARHGDIB, ARL5C, ASPRV1, ASRGL1, ATP1B1, ATP2A1, ATP2A2, ATP5PD, ATP6V1G1, ATRAID, ATXN1, BAG5, BAIAP2, BCAS1, BFSP1, BLOC1S6, BLVRA, BLVRB, BPGM, BTF3, BYSL, C1QA, C1QTNF2, C2CD2L, CALM3, CAPN5, CAVIN3, CCAR2, CCDC13, CCNA2, CCNB1, CCNB2, CCR5, CCR8, CCSER2, CD160, CD163, CD4, CD5, CD79A, CD81, CD86, CD8A, CD8B, CD9, CDCA7, CDH19, CDH6, CDK20, CELSR2, CENPN, CEPT1, CH25H, CHAC1, CHID1, CHMP1A, CHRM4, CHRM5, CHST1, CHST7, CIB2, CIITA, CITED2, CKAP2L, CKS1B, CLCF1, CLDN3, CLMP, CNDP2, CNR2, COLGALT1, COMMD8, CORO2A, COX4I1, COXFA4L2, CPLX2, CPNE7, CRACR2B, CREB3L3, CRLF1, CRYGA, CSF2RA, CSRNP1, CSRP2, CST3, CST7, CTCF, CTLA4, CTPS2, CTSF, CUTC, CX3CR1, CXCL12, CYB5R2, CYGB, CYP1A1, CYP2R1, DAB1, DAGLA, DAGLB, DCN, DDHD1, DDR2, DEPDC1, DGAT2, DGKQ, DHCR7, DHRS3, DHRS7, DNAJB13, DNHD1, DRAM1, DRG2, DUSP11, E2F4, E2F7, EBP, EDN1, EEPD1, EFHD2, EIF4A1, EIF4EBP1, EIF4G2, ELOF1, EMB, EMCN, ERGIC3, ERLN, ESCO2, ETHE1, EXO1, EZR, FAM110A, FAM110B, FAS, FFAR2, FHL1, FILIP1L, FKBP1B, FLCN, FMR1NB, FNBP1, FNDC5, FZD2, GAMT, GAS1, GATAD2A, GCA, GCNT4, GGA2, GJB1, GLO1, GLP2R, GLRB, GM2A, GNA11, GPR174, GPR25, GPR34, GPR6, GPR84, GPX3, GRAMD1B, GSTT1, HADH, HAGHL, HAUS7, HERPUD1, HES5, HEXB, HFE, HNRNPH3, HOXC8, HPCA, HPGD, HPS3, HSD11B2, HSP90AB1, HSPA5, IFI27, IGF1, IGFBP4, IHO1, IL10RA, IL1R2, IL33R, IL7R, INSC, IQSEC3, IRF2BPL, ITGA2, ITGAM, ITGB1BP1, ITIH3, ITIH5, ITPR2, ITPRID1, JUND, KCNE4, KCNG2, KCNK10, KCNRG, KCP, KCTD13, KDF1, KIFC1, KL, KLF13, KLF3, KLHDC8A, KLK1, KLRC1, KNL1, KPNA4, KRT19, LALBA, LAMP2, LAMTOR1, LAPTM4A, LAPTM4B, LARGE1, LAX1, LDB2, LDB3, LDLRAD4, LILRA5, LPL, LRRC75A, LY6D, LYPD2, LZTS2, MAF1, MAN2B2, MANSC4, MAP3K7CL, MAPK13, MAPRE3, MARCKSL1, MAS1, MCAM, MCUB, MDN1, MED9, METTL9, MEX3A, MFNG, MFSD1, MFSD12, MGAT4A, MGAT5, MIF, MKI67, MPP1, MROH7, MRTFB, MS4A4A, MT-ND2, MT-ND4, MTA3, MTCH1, MYBPC3, MYCN, MYO1C, NAAA, NANOS1, NAT10, NDUFB3, NECAP2, NECTIN4, NENF, NFATC2, NGF, NKIRAS2, NOCT, NOP53, NOS1AP, NRAS, NSL1, NT5C, NTNG1, NUDC, NUDT7, NUF2, NUP214, NUS1, NXPE2, OAS2, OBI1, OCEL1, OCM, OPRM1, ORM2, OSBPL9, OSER1, OTOP1, PADI3, PAPSS1, PARP11, PDCD4, PDIA3, PDIA5, PDLIM3, PEAK1, PGAM1, PI15, PIF1, PIK3CD, PIK3R5, PIMREG, PIP5KL1, PKD2L1, PLA2G7, PLBD2, PLD3, PLEKHF1, PLEKHN1, PLK1, PLK2, PLLP, PLXNC1, PNMT, POLR3GL, POLR3K, POMGNT2, POSTN, POU3F1, PPIB, PPP1R10, PPP1R18, PPP1R3F, PPP2R2B, PPP4R4, PRCP, PRIM2, PRKCQ, PRKRA, PRKRIP1, PRRX2, PRUNE2, PSMA6, PSMB2, PSMC3, PTBP3, PTGDS, PTGFR, PTPN1, PTPN2, PTRH2, QPCT, QSOX1, RAB11FIP1, RAB11FIP5, RAB14, RABAC1, RAC3, RAP1A, RARRES1, RASAL1, RASL11B, RBFA, RBM17, RBM44, RBPJ, RCBTB2, RETREG1, RFX5, RGS14, RGS7BP, RHOA, RIMS4, RNASE6, RNF130, RNF150, RNF183, RNF19B, RNF213, RNF7, RNMT, ROR2, RPL7A, RPRML, RPS6KA2, RSRP1, RUNX2, RXRB, RXRG, SAMM50, SARAF, SCARB2, SCG2, SDR42E1, SEC11C, SEC23B, SEC61A1, SELENOW, SERPINB8, SERPINF1, SERPINH1, SFR1, SFT2D1, SGK1, SH2D1A, SH3BGRL3, SH3BP2, SH3GL3, SHISA9, SLC12A5, SLC16A2, SLC22A23, SLC25A16, SLC25A23, SLC27A2, SLC31A2, SLC41A2, SLC48A1, SLC7A2, SLCO2B1, SLCO5A1, SMIM5, SMPD2, SMUG1, SNAI1, SNCA, SNX1, SNX5, SNX8, SORD, SORL1, SORT1, SOX30, SP110, SPG21, SPRR1A, SPTBN1, SRI, SRRD, SRSF9, SSBP2, ST13, ST6GAL1, ST8SIA2, STAC2, STAP1, STAT1, STRA8, STRADA, SUGP2, SULF2, SUMO2, SUSD5, SVIP, SVOP, SYCE2, SYT12, TARM1, TBX6, TENT5C, TEP1, TES, TFAP2E, TFEC, TIMP2, TIPE1, TLNRD1, TMBIM4, TMEM141, TMEM164, TMEM175, TMEM252, TMEM255B, TMEM50A, TMEM9B, TNFAIP3, TNIK, TNNC1, TNP2, TNS4, TOMM22, TPH2, TPM2, TPP2, TPX2, TRAPPC2, TRAT1, TREML4, TRIM5, TRIM58, TRIM69, TSPAN32, TSPAN33, TSPYL4, TTC22, TTYH3, TUBA1A, TUBB2B, TWIST1, TYRP1, UBAP1, UBB, UBL4A, UCN2, UCP2, UHRF1, ULK1, UROS, VILL, VIPR1, VPS33B, VWA1, WASHC3, WDR89, WIF1, WNK1, XCL1, XKR6, XYLB, ZBP1, ZBTB7B, ZEB2, ZFP30, ZFP57, ZFYVE21, ZMAT2, ZNF496, ZWILCH

Column: elife-68457-fig6-data1.xlsx-DEG_SGC_clusters-Feature_ID_3
Genes (225): A4GALT, ABCB4, ACE, ACSL4, ACTL9, ADAMTS10, ADAMTS4, ADAMTSL1, ADSS1, AIF1, ALOX5, ANGPT2, ANGPTL7, AOAH, AP1G2, AQP11, ASB18, ASTL, ATP10D, ATP23, ATP5F1B, ATP5F1D, ATP5MG, ATP6V0D2, ATRAID, AURKB, BATF, BCAN, BICD1, BID, BMP2K, BTK, C1QL1, C1QTNF1, CACNG6, CCL4, CCNA2, CD180, CD248, CD74, CDC45, CDK15, CDT1, CEACAM16, CERT1, CHCHD2, CHD2, CHST11, CHST2, CISD1, CNTROB, COL16A1, COL6A6, CPED1, CREB3L1, CRIM1, CRLF1, CST7, CTSH, CYB5R4, CYP2U1, CYSLTR1, CYTIP, DARS1, DCK, DHRS3, DHRS7C, DRC8, EFNA5, EFNB2, ELF4, EPHB1, ESD, ETV4, ETV5, EVX1, FABP7, FAM43A, FAM47E, FBRSL1, FBXO44, FFAR2, FGF7, FKBP5, FUCA1, GABRQ, GAMT, GIMAP8, GJB2, GJB5, GKAP1, GLRB, GNA11, GPATCH3, GUCY1B1, H6PD, HELB, HLF, HMOX1, HMOX2, HNRNPH3, HPCA, HPS4, HPS6, HS6ST3, HSH2D, HTR1A, ICOSLG, IFITM10, IGFN1, IGSF6, INTS6L, INTS7, JDP2, KCNK5, KCTD13, KCTD4, KLF9, LBR, LHFPL2, LPGAT1, LPL, LRRC49, LRRK1, LTBP4, LYPLAL1, MANF, MANSC4, MEDAG, MESP1, MEX3A, MRGPRF, MRPS24, MSTN, MT-ATP6, MT-ND1, MT-ND4, MTDH, MXRA8, MYL10, MYL12A, MYOF, NACC2, NBEA, NCF2, NIPAL1, NKAIN2, NKAPL, NME5, NOTUM, NTF3, NUAK1, NUCB2, OCM, OPN3, OSBP2, PACS1, PCDH10, PDIA2, PEAK1, PLA2G4A, PLXNA2, PMAIP1, PODN, POLR1D, PPIB, PPP3CA, PSMC3, PSMD4, PSMD7, RAB14, RAB34, RASL11B, RASSF3, RDH11, RNF149, RPL29, RPL8, RPS28, SACK1F, SEC11A, SELL, SEMA4B, SHC2, SLC1A2, SLC27A2, SLC46A3, SLC4A4, SLC6A6, SLC6A8, SLIRP, SNX32, SOX9, SPOCK2, SPRY4, ST13, STAMBPL1, STAP1, STBD1, STING1, STK32B, SYT3, TBC1D2, TBCB, TFEC, THEMIS, TMEM248, TMEM50A, TNFRSF13C, TOMM70, TRAT1, TREML4, TRIM7, TRPM2, TWIST2, UBE2E3, ULBP1, VCAN, VILL, WDR86, WIF1, WNT10A, YTHDC2, ZPBP, ZSWIM4
